Paper: PMC10853640
Gene lists read by software from the paper's tables and supplementary files (Rummagene). Names were converted to human gene symbols, whatever the organism studied; row order is not kept.

Column: CNS-30-e14603.nxml-TABLE_4-Gene_symbol
Genes (10): BMAL1 CEBPB CEBPD DLX2 EBF1 FOSB HIF1A IRF8 MYB MYC
